Paper: PMC7396846
Source: Rummagene, which extracts columns of genes from supplementary tables. Genes are given as human symbols even where the study used another organism, and not in the table's order.

Column: EMBJ-39-e103790-s003.xlsx-Table_EV1-Table_EV1_-_Gene_signatures_used_to_calculate_ssGSEA_enrichment_scores
Caption: the enrichment score of specific immune pathways identified in bulk tumour tissue (Fig 5A, **Table EV1**)  Table EV1  Click here for additional data file
Genes (373): GRAP2 CBLB ITGA9 OSBPL3 FAS FEM1C JCHAIN NDST1 CDH1 GPR171 NFE2 OCSTAMP PIM1 GYPC CNN2 PLAC8 CD93 KCNAB2 DEPTOR ITGAE MXD1 JAML SAMHD1 SLCO3A1 CISH CLEC4A CIB1 TLR8 PSTPIP1 CBFA2T3 MAPKAPK3 AOAH MOSPD3 SPON1 AHR CDK2AP2 ITGA4 DCSTAMP CCR1 GDF3 CORO2A TM4SF5 KRT80 TNFSF13 SEMA4B PLEKHF1 SMPDL3A RAB38 PRKCH LSR PLA2G7 NEURL3 MCUB PTPN7 PLEKHG3 P2RY14 ARG2 NIPAL1 SLC28A2 TRPS1 DPP4 ARSI ANTXR2 MAP4K1 TGFBI TACSTD2 STXBP6 GSTT2 PRDM1 GPR68 MAPK13 CRIP1 PLEKHM1 ST8SIA4 KMO CRTC3 TCEA3 DGAT1 FAM110B GALNT6 IL1R2 DNASE1L1 ADAMTSL4 DAPK1 RIN3 ABCB1 PDE4B DENND1A ST3GAL1 DCK ZNF366 ATP8B4 PDE7B SPACA9 APOBR BCL2L11 SIRPB1 IQGAP1 TNIP3 LDLR HP CPNE2 CTDSP1 TIMD4 CLEC4D CXCR3 CLEC4M GSN TMEM123 LDLRAD3 IQGAP2 UNC119 GUCY2C MGST1 MICALL2 RELL1 BHLHE40 HTR7 SPTY2D1 LSP1 TFEC KLRD1 FAM107B CYP27A1 AQP9 LAD1 ARHGAP15 INPP5J RALGDS CFP VDR MOB3B SRGAP3 PPARG VOPP1 SHTN1 CXCL3 CLEC9A ECE1 MRTFA TM4SF19 IL10 CLEC6A SLC6A4 RASGRP4 CLEC4C NET1 SPINT2 DOCK5 FGR HGF TRERF1 ITGB7 DIPK1A HEPACAM2 ALDH1B1 KLRB1 ISY1-RAB43 CXCR4 CYBB DRAM1 CFB GAPT PLBD1 FCHO1 GRK3 MALT1 CD74 ADORA2B STON2 CCL1 CYTH1 NR1H3 ZMYND15 DENND1B RGS1 IRS2 CCL22 CIITA RAB11FIP1 CD200R1L SLAMF7 HLA-DQB1 PDE8A MBNL3 MAK SESTD1 NUP98 FXYD5 RASGRP1 THBD ESYT1 IL2RG MCEMP1 CDH17 WDR86 LTB4R CYP4F2 RBMS1 FZD7 LYZ CACNB3 HPCAL1 CTLA4 TLR5 ECM1 CLEC12A FOSL2 MYOF CREM SLC66A3 P2RX5 GAB3 NOSTRIN METRNL ADA C21orf91 STAT4 EMILIN2 FFAR2 JAK2 SYNGR2 ST3GAL4 SH3BGRL SELENON CYRIA CA2 ANPEP CARD11 RUNX2 SMIM24 VIPR1 THBS1 TNFRSF18 CLDN1 ADAMDEC1 PILRB BTLA NCOA7 CWC25 IL7R RAB44 F2RL2 HIC1 PRKAR2B BCL11A TNFRSF4 PLEKHG1 CD40 CCL17 PLXND1 PMVK SERPINB9 SELL JAG2 TIPARP STAP1 NR4A3 GPR18 PLXNC1 ANXA11 SPIC APOC2 DOK3 TRAF1 KCNG2 FOXP3 KSR2 STK17B GPR65 RUNX3 RGS14 SEMA4A LRRC8C TBC1D10C IFITM2 CEMIP2 PKIB CXCL16 GPR141 KYNU IL1RN HIP1 CD300A EMB NFKBIE PLTP ACE ADORA2A BAMBI PKP3 ZNF705A SH3PXD2B ZC3H12D DPEP2 TMEM150B CSF2RB B4GALNT1 ALPK1 SLC7A4 CLEC4E SECTM1 ATRNL1 NFIL3 IL2RA PTGER2 GSTM5 SIGLEC1 CD38 HLCS RASGRP2 GPR132 MMP14 FUT4 TINF2 B4GALT5 CD80 VPS37B TEP1 FCRLB PDGFC SLC52A3 B3GNT8 MYO1G MS4A7 GPR35 MEFV SH2D1B ACAP1 SLC25A20 PF4 VAV3 PTPN22 CCR2 OLFM1 TREM1 CCDC125 MPZL3 FLRT3 NLRC4 MTSS1 MTHFR TNFAIP2 RARA EIF2B2 SYTL3 SVIL GPRC5C NAPSA DSE RGS18 KIAA0040 QPCT FAM234B FLT3 DUSP5 EVI2B NR4A2 FPR2 STOM TUBA4A CTNND2 AHCYL2 AK8 HOPX CYTIP GPR33 COQ10B MOCOS SLC66A2 AP2A2 ALPK2 ARHGEF3

Column: EMBJ-39-e103790-s003.xlsx-Table_EV1-Unnamed_1
Caption: the enrichment score of specific immune pathways identified in bulk tumour tissue (Fig 5A, **Table EV1**)  Table EV1  Click here for additional data file
Genes (338): OTUD1 ZNF35 BCDIN3D PPP1R9A ZCWPW1 GARNL3 DRC9 PROX1 LRIG3 DDX43 SACK1G LBX2 RASGRP3 TMEM119 PHGDH CRYBB1 IGSF10 ST3GAL6 KCNMA1 LRRC39 RAB6B CKB MLXIPL GPR84 ADORA3 SPOCK1 NANOS1 TSPAN18 CHST11 ZNF580 OLFML2B TPBGL SLC1A3 FKBP9 GRAP IGF2BP3 DNAJA4 ARVCF PLEKHH2 SMAD3 PEAR1 CST7 AFAP1L1 ARMC3 CRYBA4 MAGED1 TGFA TCEAL1 LARGE1 XK APOB CDKN2A WHRN CLGN CIBAR1 FHIP1B MYMK SALL3 SERPINE1 GLUL ACHE HSD17B1 ETV4 MEF2C ARSB BEND5 CTNNAL1 SORT1 SPARC TAL1 P3H3 PPM1L YES1 SLC12A2 RUMY1 TSPAN9 CXXC5 ANGPTL7 ADRB2 ARHGEF18 TANC2 COL27A1 NINL FKBP7 ST3GAL5 GFOD2 CSMD3 CACNB2 ABCB4 EBF3 SV2A ZNF184 SARM1 PCDHGB2 CPEB1 SCUBE1 LIX1 SEC14L2 TPPP FAM135A TCAF1 IFFO1 JAM2 KLF12 BIN1 SERPINE2 SUSD3 TOM1L1 CCDC106 SYNGR1 FAM149A DDAH2 CHN2 TRIM2 FGF13 SRPK3 SNAP47 DSEL PRICKLE1 CTSD OLFML3 PROS1 LAYN ZNF627 ADGRG1 THRSP HEXB CAND2 RGL3 ELAVL4 PGCKA1 SLC46A1 SEMA4G PIK3C2B TMEM44 TMEM100 SCOC CD81 CFAP74 ABHD6 ZNF354A ILDR2 TYW3 OSCP1 NEURL1 MXRA8 TNF COX6A2 GMPR ATP8A2 P2RY12 ITGB3BP DCBLD2 LCA5L PLXDC2 LOX MYADML2 GEM DAGLA MAGI1 P3H4 CD37 TSPAN7 LAG3 GP9 UPK1B CFH OAF ASPNAT CCL4 SNTA1 ETV1 CYP2J2 ZSWIM5 BTBD8 MEIS3 FABP3 CST3 C2 STX1A RAPGEF5 LDHB SCN1B PCDHGA5 KLHL13 NAV2 LYPD6 MAGEH1 NPNT MYL2 INTS6L BMPR1A PDE3B KITLG ARSG DNAJB4 TLN2 SDK1 LIPH ASAP3 PKP4 CHST8 PCDHB15 C9orf43 ARHGAP5 RTN4RL1 ZNF275 ABHD3 ZNF770 GOLM1 KHDRBS3 PAG1 RHOBTB1 TCIM IGF2R KCNK12 GPR34 COL6A3 FAM167B TMEM63A RUNDC3A DUOXA1 LEFTY1 RIC3 HSPB3 ECSCR SLC2A5 WDR35 EYA4 DMRTB1 PDYN ZIK1 MSRB2 ZNF641 SPATS2 B3GALT5 SLAMF1 PMEL TMC7 SLC22A17 SPNS2 PTPRM TCTN2 KRABD3 APBB1 MTTP IHO1 PLCG1 ADORA1 CDH23 PWWP2A AGMO SPRY1 CD34 ZNF697 CHST6 ATL1 CHST1 DENND2B SALL1 SCARF2 KLHL38 ZCCHC14 APBB2 RXRG OTUD7B TJP1 PDGFB NRAP MYO18B CHIC1 ADAMTS1 SIPA1L2 PLXNA4 GPR155 SEZ6L NECTIN2 RHOB PHOSPHO2-KLHL23 NEK3 CCDC62 PHYHD1 SGCE NFIA MAGED2 SPEG ZFP37 PCDHGA4 AGBL3 RILPL1 PFN2 DYRK4 MLPH FKBP14 RNF128 AK1 EPB41L5 PLEKHH3 SCCPDH FBXO4 PCDHGA12 XRCC5 GPD1 LYPLAL1 KLF2 NAALAD2 PARD3B DENND2A PSAT1 MID1IP1 P3H2 ZFP69 PDZK1IP1 SNCAIP LGR4 FHIT LRRC3 THNSL2 BBC3 ANK3 DLG3 NAV3 OPTN CDK18 PHACTR1 AFP CD9 RGMB ASPH CTSF RAB34 LRGUK MYO6 PMP22 MRC2 BCL7A AJM1 CABLES1

Column: EMBJ-39-e103790-s003.xlsx-Table_EV1-Unnamed_2
Caption: the enrichment score of specific immune pathways identified in bulk tumour tissue (Fig 5A, **Table EV1**)  Table EV1  Click here for additional data file
Genes (52): AKT1 RHEB VEGFB RPS6KA6 PRKAA1 AKT3 TSC2 PIK3R2 VEGFA HIF1A RPS6KA1 RPS6KA2 RPS6KB2 ULK3 VEGFD CAB39 AKT2 PIK3R5 PIK3CA PDPK1 RICTOR STRADA MAPK1 TSC1 EIF4E ULK1 RPS6KA3 MLST8 PGF PIK3R3 CAB39L DDIT4 IGF1 INS MAPK3 PIK3R1 RPS6 PIK3CD PIK3CG MTOR RPTOR STK11 EIF4E1B EIF4B BRAF PIK3CB EIF4EBP1 PRKAA2 ULK2 VEGFC RPS6KB1 EIF4E2

Column: EMBJ-39-e103790-s003.xlsx-Table_EV1-Unnamed_3
Caption: the enrichment score of specific immune pathways identified in bulk tumour tissue (Fig 5A, **Table EV1**)  Table EV1  Click here for additional data file
Genes (98): PIDD1 PARP1 RELB PLCG2 GADD45B MAP3K14 EDA TNFAIP3 BTK LTA ATM CCL4 CXCL1 CSNK2A3 TNFRSF13C TNFSF14 PIAS4 TNFRSF11A UBE2I IKBKG LCK TAB3 TRAF3 LTB EDAR TRIM25 CD40 MAP3K7 CFLAR BCL2A1 CD40LG TICAM1 TRADD TNFRSF1A BIRC2 TRAF5 TNFSF11 RIGI CSNK2B PLCG1 CARD10 SYK PRKCQ IKBKB TRAF6 CCL4L1 PTGS2 CCL4L2 XIAP EDA2R CXCL2 ERC1 TLR4 NFKB2 TICAM2 BCL2 TIRAP MYD88 ICAM1 CHUK TAB1 CXCL3 TNFSF13B TAB2 LBP NFKBIA LAT BIRC3 NFKB1 CARD11 CSNK2A1 CCL13 CYLD CARD14 CSNK2A2 PRKCB IRAK4 LYN RELA IRAK1 CXCL8 IL1B IL1R1 CD14 TNF EDARADD TRAF1 BCL2L1 IGH LY96 MALT1 TRAF2 BCL10 BLNK LTBR CXCL12 PLAU VCAM1

Column: EMBJ-39-e103790-s003.xlsx-Table_EV1-Unnamed_4
Caption: the enrichment score of specific immune pathways identified in bulk tumour tissue (Fig 5A, **Table EV1**)  Table EV1  Click here for additional data file
Genes (89): IL4 HLA-DQA1 STAT5B LCK MAML2 DLL3 GATA3 HLA-DRB1 MAPK12 HLA-DMB CD3D MAPK1 IKBKG PPP3CA IL12B NFATC1 MAPK3 HLA-DRA IKBKB JAG2 PLCG1 HLA-DQA2 IL12RB2 HLA-DPA1 CD247 TYK2 MAPK13 TBX21 NFKBIB NOTCH3 JAG1 IFNGR2 JUN NFATC3 CHUK JAK1 IL12A PPP3CC IL2RG FOS PRKCQ RBPJL LAT NOTCH2 JAK3 MAML1 NOTCH1 RBPJ MAML3 STAT1 STAT4 PPP3R1 HLA-DQB1 IL5 MAPK8 ZAP70 HLA-DOB DLL1 IL12RB1 DLL4 HLA-DRB3 HLA-DRB4 RELA IFNGR1 NFKB1 CD3E MAF NFATC2 CD4 PPP3R2 PPP3CB HLA-DRB5 IL2RB MAPK11 IL4R HLA-DOA STAT5A HLA-DMA IL13 IL2 HLA-DPB1 NFKBIE STAT6 IL2RA IFNG RUNX3 JAK2 NFKBIA CD3G

Column: EMBJ-39-e103790-s003.xlsx-Table_EV1-Unnamed_5
Caption: the enrichment score of specific immune pathways identified in bulk tumour tissue (Fig 5A, **Table EV1**)  Table EV1  Click here for additional data file
Genes (11): IL6 CISH IL6R JAK2 PIAS3 PTPRU STAT3 JAK1 JAK3 REG1A SRC

Column: EMBJ-39-e103790-s003.xlsx-Table_EV1-Unnamed_6
Caption: the enrichment score of specific immune pathways identified in bulk tumour tissue (Fig 5A, **Table EV1**)  Table EV1  Click here for additional data file
Genes (195): TRIM26 CAMK2D IRF2 VPS26B CALCOCO2 IL12B NLRC5 TRIM25 NUB1 CCL5 CCL25 GCH1 CCL3 PARP14 HLA-G HLA-E CD40 EDN1 HLA-A IRF8 GBP1 GBP2 VCAM1 AQP4 CD58 IRF9 OASL HLA-DQA2 TRIM22 TRIM31 MT2A WAS GBP6 CCL16 IRF1 NCAM1 SIRPA CCL18 HLA-DRB1 OTOP1 RAB43 JAK1 CDC42EP2 IFITM2 AIF1 SYNCRIP CCL8 CCL22 CIITA KIF16B RPL13A CCL3L3 HLA-DQB1 IFNGR2 PARP9 TLR2 IRF6 KYNU GBP4 ASS1 CCL14 MID1 CCL3L1 ICAM1 HPX UBD STXBP3 STX8 HLA-DRB5 CCL23 RAB12 OAS2 CITED1 HLA-DQA1 XCL1 HFE MYO1C CD44 IL12RB1 KIF5B TRIM34 IL23R CX3CL1 LGALS9 CRIPTO IFITM1 SNCA TXK HLA-DQB2 IRF5 SUMO1 HLA-DRB4 STXBP2 TRIM21 HLA-B NMI IFNGR1 TRIM62 CYP27B1 DAPK3 CAMK2A CCL4 ZYX TLR3 PDE12 STXBP1 STX4 IRF7 SOCS1 ACOD1 RPS6KB1 SLC26A6 SOCS3 CDC37 CCL20 CCL13 GAPDH CCL26 CCL24 MED1 B2M CCL17 FLNB STXBP4 CAMK2B HLA-DRB3 BST2 NOS2 CCL7 VAMP3 XCL2 IFNG IRF4 IFITM3 TRIM5 HLA-C CD47 SP100 CLDN1 IRF3 PIAS1 PML ACTR2 CCL11 PRKCD CCL21 RAB7B RAB20 CCL15 ACTR3 HLA-DRA SHFL HLA-F HCK STAR ADAMTS13 SEC61A1 SLC30A8 JAK2 PPARG VIM FCGR1A SLC11A1 TRIM8 TLR4 HLA-DPA1 MEFV ACTG1 HSP90AB1 IRGM DAPK1 EPRS1 NR1H2 OAS3 CXCL16 WNT5A CAMK2G IFI30 GBP5 GSN CDC42EP4 ARG1 CASP1 TRIM68 STAT1 PTAFR CCL1 PTPN2 CCL2 HLA-DPB1 NR1H3 CCL19 MRC1 EVL TRIM38

Column: EMBJ-39-e103790-s003.xlsx-Table_EV1-Unnamed_7
Caption: the enrichment score of specific immune pathways identified in bulk tumour tissue (Fig 5A, **Table EV1**)  Table EV1  Click here for additional data file
Genes (62): CCR2 ADAM10 CXCL10 XCL1 CXCL14 CYP7B1 CXCL13 CCL13 CXCR3 XCL2 S100A7 CCL16 CCL8 CCL22 WNK1 SLC8B1 CCL24 CXCL16 CX3CL1 CCL19 CH25H CCL7 CCL3 CCL15 CKLF CCL2 GPR15LG CXCL11 GPR183 WNT5A TMEM102 PADI2 CCL17 HSD3B7 CCL23 ADAM17 CCL11 CCL3L1 SLC12A2 OXSR1 GAS6 KLRC4-KLRK1 CCL5 DEFA1B CCL14 ADAM8 PTK2B CCL4 KLRK1 CCL21 CCL1 CCL26 PIK3CD DEFA1 PIK3CG TNFSF14 CCL18 STK39 CCL3L3 CCL20 SAA1 CCL25

Column: EMBJ-39-e103790-s003.xlsx-Table_EV1-Unnamed_8
Caption: the enrichment score of specific immune pathways identified in bulk tumour tissue (Fig 5A, **Table EV1**)  Table EV1  Click here for additional data file
Genes (108): PML STAP1 DDX60L IRF9 NLRC5 SP110 OASL HSH2D HERC5 NARF HELZ2 CMPK2 FLT3LG PARP9 OAS1 TAP1 IFI6 RTP4 LGALS3BP APOL6 IFI44L SDSL IRF7 TRIM22 EIF2AK2 ERAP1 LY6E UBA7 ETV7 SP140L PSME2 ZNFX1 GBP4 MX2 BTN3A2 TLR3 RSAD2 APOL1 TRIM21 PARP10 DHX58 DTX3L TRIM5 HERC6 HLA-C USP18 SAMD9L GBP5 IFIT3 LAP3 B2M PSMB9 UBE2L6 IFIT1 OAS3 IFI44 BTN3A3 BTN3A1 ZC3HAV1 IRF1 BST2 HLA-E TRIM69 ANGPTL6 PSME1 OAS2 BATF2 WARS1 TAP2 HLA-A IFI27 PARP12 ZBP1 APOL2 STAT2 MX1 IFIT5 GCH1 IFI35 CXCL10 TMEM140 IFITM1 TCEAL7 HESX1 TRIM25 GJD3 GBP3 RIGI LAG3 IFIT2 SOCS1 BTN2A2 PLSCR1 XAF1 SHFL IFITM3 CXCL11 STAT1 EPSTI1 PSMB8 ISG15 PARP14 HLA-B SAMD9 TRIM14 DDX60 GBP1 IFIH1

Column: EMBJ-39-e103790-s003.xlsx-Table_EV1-Unnamed_9
Caption: the enrichment score of specific immune pathways identified in bulk tumour tissue (Fig 5A, **Table EV1**)  Table EV1  Click here for additional data file
Genes (900): GRID2 DAP3 PPIC SYN3 ANKUB1 IKBIP CELF5 OMG TMEM59L RASSF8 CABIN1 GNAI1 ZSWIM5 NUTM2B NOL4 INSM1 STK3 CSNK1E ZBTB38 PLP2 TLCD3B FHOD3 NALF2 TANK TMCC1 FKBP10 TIMP1 TCTN3 BMPER MTSS1 MAST4 KLHL25 ERI1 CSRP2 FERMT1 BCAN SMARCAL1 RSPH3 NAT16 DEPDC7 IGFBPL1 CNTN1 TRIM36 CFAP20 GAREM2 KY NIBAN1 CSMD1 CLSTN2 PACC1 DRAXIN TAGLN2 PLS3 CORO7 CELF3 CEP97 DSCAM AGTRAP KLRC1 SPATA1 USP53 DNAJC10 GALNT13 PARP4 TMEM64 CD109 RALB IGSF21 MTMR2 CHRAC1 UPP1 DUSP26 CORO7-PAM16 SLC2A4RG CACNG7 AMOTL2 CCPG1 CDHR1 BEX1 LRCH2 SLC35F1 ANXA1 HSPB1 GSTK1 GADD45G GPR45 RIMS4 FGFRL1 THSD7A BTBD17 NUTM2A TUBB3 APOBEC3A CLASP2 RASGEF1B ARHGAP33 RIPK1 CNKSR1 MPP2 RNF144A PHF21B GSDMD SPPL2A GNG4 ZNF469 GALNT4 BCL2L12 NCAM1 LRRC4 LAMA2 CPQ ZDHHC22 EVI5L ASIC4 SH3BP4 PROS1 HOMER2 GLRA3 PLEKHF1 JADE3 TUBB4A MAP3K20 PLPPR1 GRIK2 SLITRK1 COL20A1 ZFPM2 LTO1 CNRIP1 ZNF74 XKR4 APCDD1 CEP112 TMEM170B MYCN RPS6KL1 CADM2 UBE2E2 SWAP70 SUSD4 DPYSL5 NXN GCHFR NMI CARMIL3 NKAIN1 EYA1 RBM4B PALLD PRICKLE3 CD63 SMIM18 POC1B-GALNT4 PYGL EVA1C PCDH7 PCSK5 SALL3 LGALS8 SPTLC3 SLITRK5 LEPROT REC8 GEM FOXO6 WSB2 ARHGEF7 STMN4 CASP8 NOVA2 ACTR1A PLD6 NCAM2 LTBP1 TSPAN4 DGKB NXPH1 BNIP2 LINGO1 HSPB6 DNAJB5 CAMK1 MDFIC SRGAP3 SOX4 ARHGEF16 SMIM3 RNF150 LRRTM4 GUSB ARID5A GNG5B FGF9 EPHB1 SBK1 KLRC2 RHBDL3 KCNIP3 ZSCAN16 GPX8 TMOD2 NFE2L2 DYRK3 EMP1 VSTM2B SOX11 EEPD1 TAPBPL SLC67A1 UGT8 GAL3ST3 B4GALNT1 RASL10B IGFBP7 XYLT2 SMIM10 GSAP GALM PRKG2 VIM MARCKS MAP7D3 SRRM3 SYT16 TMEM132B GPT2 EVA1B KANK2 LGALS1 UBE2E3 DNPEP FLRT1 FHDC1 HS3ST3B1 CYP4V2 OLIG1 METTL8 PDGFD TAFA5 SHD AEBP2 ANGPT1 SLC25A23 ACVR2A MCF2L GNAZ KHDRBS3 SIX5 BCL11B PRRX1 CCDC102A SMPD1 ANXA2 FAM110A REEP1 ZNF821 MAPK8 MFAP4 SLC24A1 UBXN11 GRB14 NRXN2 HHAT KCNK10 GRK4 SPATA20 SH3GLB1 TUB VIPR2 USO1 RAP2C NOG SRSF12 STEAP3 ANKRD13B GORAB TRIP6 FAM110B SHC3 GPRIN1 FMOD ARK2C ARHGEF9 CBLN1 CMTM3 DYNLT3 RAB13 PCSK1N OSMR SLC16A14 CCDC167 PRDX6 NR0B1 ZNF804A ADAM10 CNTNAP5 REST S100A16 FAM171A2 SOX8 SHROOM3 SLC1A1 CTIF SLC25A41 SLITRK2 FXYD6-FXYD2 LRRN1 CRHR1 EFNA4 CDHR2 NCALD RIT2 UPRT SCN3A GSX1 LRRTM1 NUTM2D GNG8 ZDHHC11B SCG3 PTPRO CHPT1 CCP110 KLHDC3 MYO16 MCUB LGALS3 RIN1 STEAP1 FBLL1 OPN3 RPRM SLC30A6 FRS3 HDIP1 CD200 GPR137C ADD2 XKR7 ZNF738 OSR1 MYB STOM PHTF1 COPZ2 PELI1 KRR1 CTF1 CLIC4 PDZD4 NECTIN1 LRRC20 MAP2 PTBP2 TMEM221 TMEFF2 TRPS1 SRXN1 DPYSL4 POMGNT2 ZNF286A SPATS2L FAM43B MMP24 EPHB4 AIDA RAB34 KDELR1 LMO1 WDR17 FIMP1 ALCAM TNC CIB1 KLHL35 ASXL3 SMIM45 DNM3 BRI3 GPC4 DIPK2A SPHKAP KIF3A MCFD2 PRPS2 CRYGA YPEL1 NPPA TNR LATS2 TMSB15A FADS1 LAMP2 TOX3 SMYD4 FGFBP3 METTL27 PALMD OPLAH JPT1 TVP23B PLPPR3 GRIP2 ENOX2 GPSM2 ADGRL3 CPT1C ETV1 MXD4 TSPAN13 DCT SDC4 GDAP1L1 IMPA2 MOB3B CLGN SPTBN2 CXXC4 EOGT RECQL GRIA3 MYT1 ANO6 HS1BP3 TMEM41A MEIS3 FSD1 CHRNA4 GPC2 DNMBP DIRAS3 KLRC3 TDRKH PDIA3 SCRT2 TMCO4 PDPN MOB1A TRAF5 MIIP ZNF217 BCL7A SLC25A24 NKD1 TICAM1 SLC38A1 VASN GPR17 DSCAML1 CBLN3 CHI3L1 CAVIN1 APBB2 HSPB3 UGP2 CIT ZNF764 GRIA2 CDH13 EDEM3 GAL3ST1 APBA2 PODXL2 ITGA2 SUCLG2 TTC23 PPIB LAPTM4B RAC3 SLC2A10 MEX3A POGLUT3 MESD KCNS3 SHISA7 ASIC1 MNX1 SH2D4A RTN4RL2 DLK2 CYBRD1 NUDT9 STMN1 CROT PRX SEC61A2 UBALD1 SEPHS2 SORCS3 MTMR9 SLC39A1 PCDH11X CNTFR BET1L KLRC4 GPS1 IGLON5 RALGPS1 YAP1 ZFTA CAMSAP3 PHLPP1 KIT MMAA PI4K2B CD151 AP3B1 KCNB1 PCDH11Y HCN3 CAST ABHD15 TP53I13 ABCA1 PIANP TMEM35A PKIA ERBB3 HEBP1 HES5 ADCY5 IL6ST SLC22A17 FAM47E-STBD1 IKBKB UNC80 CBS MACO1 PCYT1A TMEM71 LNPEP ANXA6 CCDC136 GLCCI1 ERP29 ABCC8 TNFRSF11B SMARCB1 ADAM22 FKBP9 SLIT1 CTTNBP2 NKX2-2 DNAJC22 PLPP7 GNG2 RASL11B CGNL1 CRMP1 PFN2 RAP2A ATP10D TNFRSF13C CD164 CD2AP EFR3A NTNG2 FRMD5 LSAMP MPZL1 AJUBA CBX8 LMAN2 SATB1 CUL7 PLA2G5 RTKN SAPCD2 SV2A FBN3 ADGRV1 RCOR2 HSDL1 CASP7 ABHD6 SOX10 CCNG2 FAM222A ERBB2 DTX4 ATP6V0A4 C1QL1 RNF112 CDK5R1 NRXN1 MEX3B NETO1 PRKAA1 P2RX7 ZBTB18 MRC2 GSTA4 LRP10 CILK1 HFE MARVELD2 CCND1 ARL15 KCNH8 MVB12B DISP3 LRRC8B TMEM108 KLHL24 CHST14 NCEH1 ACOT9 MOB3C EFNA2 SNX33 ZNF454 TNK2 NTN4 LRRTM2 NOVA1 CAMK2N2 NHS WWTR1 MICA B3GALT2 S100A6 KIF26A RUFY3 DLL1 MARCKSL1 TRAM1 ETF1 CFH SMIM17 ATAT1 MAST1 BOC NKAIN4 C1orf56 SDC2 ACSF2 RICTOR PPP2R5B UPK2 TMEM35B TMEM169 ARFGEF3 PAK5 SLC8A3 GNG5 SIRT2 KRT7 REXO2 C2CD2 CAVIN4 SLCO5A1 SPTY2D1 PAM EFEMP2 MDGA2 STAG3 USP43 RGS14 KCNJ11 MYL12A CUEDC2 NUDT19 MAP3K6 KLRK1 S100A10 CHST2 SLC39A4 TMOD3 SLC35F5 KCNQ2 DCX SMOC1 CTDSP1 TRIM67 SEMA5B HRK GALNT10 MGP BCL10 UNC45A PLCB1 RAB33A TVP23C FAM114A1 CA10 LRRC1 BLVRB MYO5A HMX1 LHFPL3 TNS3 ATL3 KLRC4-KLRK1 DRP2 CXCL14 NUAK2 TMEM196 STRN PAMR1 ATP6V1C2 B3GNT9 SEPHS1 H1-10 DBN1 ILK MSANTD3-TMEFF1 IFNAR1 MLLT11 PATZ1 RBPJ NEU4 CACNA1A USP49 YY2 IL17RC VWA5A CRYAB CAPN2 SMPD3 EPOP APOBEC3D PTPN14 ADAM9 LRRK2 BRSK2 CASP6 LRRTM3 RNF122 SOX6 C2orf80 CELSR3 MMP15 ADGRB3 RNASE4 NTM NUDT11 RAB9B OLIG2 SGTA PCDH15 ELAVL4 TMEM79 LIMS2 ELMO1 EIF2D SLC10A3 FAM91A1 OPCML KCNK3 SRC CACNA1H LINGO3 ELAVL3 TXNDC11 EFNA3 HR LMTK3 EVL SLC35D1 AIFM2 RNASEL ADGRB1 PLAAT1 PRSS12 ZEB2 ELFN2 DEGS1 GABRA3 IQGAP1 DCC PDE3B RCAN1 DCTD NFATC4 FAM219A P3H2 CACNG4 APOBEC3F EPHB2 BCAP29 WASF1 GPR3 SPSB4 C14orf132 SYT6 BHLHE40 GCLM TMBIM1 AFAP1L2 TMEFF1 TUBB6 DNER B3GNT5 COL9A1 CLIC1 MMD2 TMEM145 PDLIM4 ERMAP ZNF385C INAVA HRH1 GPBP1L1 FAM117B RBSN ISG20 TFRC ROBO2 SEZ6 EGF NANOS1 ZNF267 PHACTR3 SIM2 VAX2 FAM13C B3GAT1 RIPPLY2 PTP4A2 FAXC SLC25A43 HIP1R DLL3 ENPP6 OSBPL3 ELK3 TRIM65 VAMP7 POLR2L TTC9B RUFY1 DACT3 TRIM6 RREB1 MKRN3 ATCAY MTCL3 MTMR11 ATP13A5 CFHR1 TMEM100 C3orf70 AGPAT4 TWSG1 KIF21B GMPPA SLC30A7 GLMP BHLHE22 PDXP TRIP10 PACSIN3 LAPTM4A TMEM121B ACOX2 PKNOX2 FGF12 TNFRSF1A USP25 FZD7 EMP3 CORO1C MAPT LNP1 ADAM23 SERPINB6 DLGAP1 LCTL CNPY4 ZNF488 DUSP9 CASZ1 ADGRA1 ZNF775 PLXNB1 C1orf54 PCBP4 IRF2 FAM47E RNF208 GPR85 SYPL1 AGPAT2 RNF145 BMERB1 KCNA2 NUTM2E KIAA0408 FUCA2 FXYD6 ARHGAP29 MEGF11 WHAMM DPF1 PIK3R3 PSEN2 MPZ KIF16B DGKI MYCL
